Gene lists read by software from the paper's tables and supplementary files (Rummagene). Names were converted to human gene symbols, whatever the organism studied; row order is not kept.

Genes (9): GSS HMOX1 GCLC GSR GCLM CAT NQO1 SOD1 TJP1
Column: main.nxml--Genes
Caption: 2-related 2 (Keap1/Nrf2) signaling pathway-related genes mRNA expression in ileal mucosa were shown in **Table 7**  Relative mRNA expression of Keap1/Nrf2 signaling pathway genes in ileumItemsKeap1Nrf2MafHO-1NQO1SOD1CATGPXGSRGSSGCLCGCLM

Genes (8): HMOX1 NQO1 GCLM CAT GSS GCLC SOD1 GSR
Column: main.nxml--Unnamed_0

Paper: PMC9827071
